Gene lists read by software from the paper's tables and supplementary files (Rummagene). Names were converted to human gene symbols, whatever the organism studied; row order is not kept.

Genes (1539): GDF15 VPS35 KIF26B DDX1 DCXR RNF2 S100A10 RPL23A FGB PDIA4 PSMD12 MAPK1 GIT1 PGD ADAMTSL4 DDX23 PSMC3 COL6A2 SMARCA1 CMAS PSMA5 PLBD2 PTK2 SYNE3 CKAP5 TMEM43 WIPI2 SEC24C RPSA YWHAE VASH1 DGKZ DEK SAMM50 P4HA2 AFG2A TEC USP9Y MFGE8 NFE2L1 HSPA6 SFTPD FN1 ACBD3 TRIM28 RBM6 YBX1 SH3GLB1 OLFM2 TGM3 EIF2S3 BTNL3 HADHB LGALS8 CAV1 ASAH1 CKM NUP205 SNRPA SLTM SMG5 CRYZL1 NT5E PELP1 PPP1R9B CBR3 MACROH2A1 TOR1AIP1 HEATR1 DSG1 EBNA1BP2 RPS14 RPS20 ASPH MITF SNX6 RPL5 FARSA POLR2B DECR1 FBLN2 TUBB6 RPL12 SFXN3 APOE TNRC6B PFN1 DCTN1 AP2B1 WASF2 RPF2 SEC61A1 CDC50A CAP1 DOCK7 RAB2A PLCH1 MAPK3 ATAD3B ERH ANXA2 RBM7 EXOC4 FTH1 OGDHL MYO5A SORCS2 FGA CDK2 VCAN KRABD3 RECQL PA2G4 ANGPTL4 TASOR TOP2B RPL7A TWF2 UPF1 LUZP1 PARVA ACSL4 PSMD11 RAB1A LGALS1 MORF4L2 RAC2 COLQ CDC5L KRT2 FAM20B TMOD3 FLG2 PUM2 ARPC2 PRKRA PCBP2 CRIP2 EFHD2 PRRC2A PLXNB3 CCT7 TPM2 HSPA9 CCDC71L DHX36 PLOD1 SNRPD3 LOXL1 PRDX4 PRDX1 CLIC4 SMARCA2 H1-5 CDC42 TGIF2LY SEPTIN9 ATP6V1B2 IGSF10 KRT79 HADHA FIP1L1 SPTBN2 ISLR2 H2AZ2 DKC1 G3BP1 ZFR ZHX1 NUCLEOLIN SERPINE1 PCYT1A ACTR1A CTSD COL3A1 RBBP4 PABPC1 TXNRD1 SMARCD2 RPL23 ITCH TRIM56 EEF1G YWHAH DSTN PSMC1 EWSR1 EIF2AK2 WDFY1 DDX17 PCYOX1 ACSL3 LARP4B SRSF3 APOB RPL8 FERMT3 IGF2BP2 LEMD3 CSRP1 GFPT1 DDX3X RAPH1 BLVRA SEMA5B SPTA1 PGAM5 SLC25A3 PTGES3 EPDR1 MIF BYSL IK OGDH GCH1 H2BC18 P4HA1 EIF4E THRAP3 HNRNPAB PSMD5 SOD3 WBP11 ARCN1 MYLK RPL17 PITPNA UQCRC2 PRPS2 FKBP10 CAPZA2 DOP1B ANXA7 SERPINE2 AP2S1 ERICH2 PDLIM7 GADD45A HP1BP3 RPL36AL ATP5PO LRP1 ISG15 SERPINA5 RBM15 TAF15 CTSB NDUFA13 GAA ACTB RPL7 EHD1 ALDH1L2 C9orf153 CCT6A KLHDC8A FBLN1 XIAP HSP90AB1 TMBIM1 RNPEP ITPR3 MYO18A NUDT21 SYNCRIP RUVBL2 ARID1B TRIP4 NUP43 SF3A3 DSP NPC2 LACTB FXR1 RPS3A CDC23 NUP93 COPE ARHGEF37 CPA2 PDIA5 SYNE2 CALML3 LRIG3 GTPBP1 PLEKHH2 KRT14 RNMT CTTN SPECC1L DCC APOBEC3C CCAR1 XPNPEP1 STOM TUBA1C PRR14L ELAVL1 ZNF841 COL6A3 CCT8 FGG SFPQ SLC3A2 ARF3 ACLY PICALM TPI1 ST18 ACOX1 COPG1 SCARB2 ADAMTSL1 DLG1 HBD TXNDC5 RPL10 SET NPEPPS LDHA ACTL6A MAP2K2 PPA1 CYBRD1 CHAMP1 TNPO1 SUMO1 KHDRBS1 THOC2 RALGPS2 KRT74 STT3B PRDX6 TPM1 UNC13B HSPA13 KRT85 OLFML1 FLG FZD3 ALDH3A2 HNRNPA0 GPR34 NOC4L PKM RASD1 CSNK2A1 RPS27 STAT2 FHL2 AP3S1 FHIP2B CCNB3 PGK1 TUBA4A ARHGDIA GNAS PDLIM5 KIAA1614 SRC ZNF609 TMCO1 MGST1 SF3B1 CYB5R3 ALB FUS RNH1 CCT3 SYNPO2 SMU1 MCM3AP AKR1B1 DDX27 PGLS GARIN3 EIF3CL ZEB2 PSMA1 ATP2B2 NONO NF2 FARP1 KRT17 CDC16 ARL8A SCCPDH DPYSL2 PYGL PLEC BST1 ABCF1 PSMD2 CUL1 EPHB3 RRAS SMTN DNAJB4 PKP4 NELL2 PPP1R12A RPS25 SMARCE1 COL8A1 MGST2 SHANK1 TPR UGGT1 PIGT AP2A2 EIF2S1 PSMD3 COL12A1 PPIA BMP2K SYPL1 PERP CAPRIN1 HSPA2 STARD7 RAB18 MYH10 ACTN4 FTL GEMIN4 ALDH9A1 HSPG2 RPL38 LGALS3 NUMA1 USP5 LOX PHF10 PLXDC2 TFEB GLG1 HRNR CSNK1A1 HAPLN1 LMNB1 PPP2R1A PLAA TBL2 PLOD2 PSMC4 CADM4 UQCRQ RPLP0 SUSD2 NOC2L CD81 EIF5B CORO6 ZFP36L1 IPO7 ZFP82 RALA EIF2B2 CDKN1A NUP160 TSLIG3A IARS1 DHDH FABP5 BRIX1 PPP1R13L KRT10 CTIF C1orf167 CSTA RPS7 ADH5 SVIL RPL3 PRRC2C PRPF6 TMPO DOCK5 CD63 AZI2 EEF1E1 HSD17B12 MBNL1 PTX3 FNDC3A HMGA1 SON MMP14 TRPS1 TRAM1 CORO2B MYL6 CD59 SUCLG2 MXRA5 BAG3 NPEPL1 C1orf198 MYO3B USO1 AK1 PLS3 HSPE1 PSMA7 MYOF DNAJC13 PSMC5 ATP6V1A ITGB1 THY1 PDCD6IP RAB11A ACADVL AKR1C2 PARVB RPL32 PTGR1 RPL35 OTOF CCT4 CRYAB ESYT2 ROCK2 DNAJA1 UBA7 UBE2N ARPC4 RPL21 PSMB6 VCL TNFAIP6 SLC39A10 ARHGDIG ENAH RPL22 SAFB2 RBMS2 CDC14A PRKAR2A ASAP1 EEF2 SPEN KRT78 MSN SND1 TRIM21 MYO6 KPNA2 EFTUD2 TTC17 MYO10 PGM3 HSPB8 MARCKS EHD2 MYH14 MON2 CAPZB ITIH5 FAM168A TANK LMO7 C1R YOD1 GANAB ITPRID2 PSMD1 SF3B3 KCTD3 MAP4 TUBGCP6 CS NUFIP2 PTPRH HSD17B14 TGM2 EIF2S2 POTEJ RUSC2 EEF1D RPS5 HNRNPF ALPP BRI3 RANBP9 PACSIN1 SCUBE3 POLDIP3 ERP44 PEBP1 JUP PPP1R18 CALD1 ARSA MYADM RRS1 HSP90AA1 ARF6 POLR2A SETD7 RHOT1 HNRNPH1 TPM3 RRAGB CSNK1D RPS19 GNAI2 PNPLA2 ANXA1 MPHOSPH8 KLHL21 SAFB FXR2 ATP5F1B FMNL2 CD109 ATP2A3 CIMAP1A DBN1 HDLBP PDLIM2 BAZ1B MATR3 RANBP6 KRT9 KIAA2013 C3 FERMT2 TFG LIMA1 APC PPP3CA MOV10 DNAJA3 FAM90A13 DLST SERPINB6 CAMK2D PRPF40A DNAJB7 NOC3L RGS19 FGF2 EDIL3 RRP12 CDKL5 CLIP4 VDAC2 TARDBP ARPC1B ATR GBA1 NDRG1 KRT6A PAPOLG EDC4 MSC EFEMP1 TRIO EPRS1 GSTP1 NLRP5 MAGOH H2AC21 TUBB1 BPIFB3 IMPDH2 USP6NL RPL14 DDOST TMC2 WDR18 SLC25A6 NOXA1 EIF4A1 TPM4 VAT1 MAST1 CALR RAPGEFL1 FRMD6 CACNA2D1 CROCC CTNNB1 LRRFIP2 UBA1 DNMT1 LARP1 SNAPC4 SLC25A11 PACSIN3 MAP2K1 CPN1 DCAF7 SYTL3 SEC22B SNX18 SEC16A PBX3 IQGAP1 SF3B4 MDH2 ABI3BP MVP RPS4X ATP5MF NUP98 FLNA CTSZ STAT3 DDX6 RPN2 ITIH3 DPYSL3 SLC25A4 MXRA8 ZYX SRSF11 VASP PEAK1 CABP7 PSMC6 UPF2 MARCHF7 HSP90B1 ARHGEF11 RPL18 CTSK MTREX CIMIP2C PSMA4 KLHL1 CCT2 PHGDH GTF2I AMPD2 CD2BP2 SEC61B FLNB SNRNP40 AP2A1 CSTB ROCK1 GBE1 ATIC UBTF CANX WDR55 USP14 H1-4 TMEM151B BAG2 HNRNPA2B1 SYNPO RAB11FIP4 ANXA11 LEMD2 PRDX5 DARS1 RRP9 YWHAZ UGGT2 NCBP1 RBMS3 VIM HGS H2BC21 PCBP1 LRRFIP1 ARL3 ENO1 PFKL CD44 IGLL5 ANKRD13A CTNND1 DSCAML1 RRAS2 RPS8 TBL1XR1 KNDC1 ABCF2 SORBS3 PFN2 MPRIP RAB21 DHX9 PPP2R3A RBM34 CCDC80 NUP133 PDHB MRC1 XRN1 NPM1 ESYT1 PRPF31 RARS1 ATP6V1D IGFBP7 BBS1 ILK SUCLG1 TIGD1 PGM1 SIGLEC12 MAGED2 ARHGAP1 PAPSS2 STEAP3 MAPRE3 TP53BP1 GC CPNE8 METAP2 PFKP SSB TUBB2A GLI2 FAM120C SRSF1 MAP7D1 RPL4 SPTAN1 TMBIM6 ACTA2 KLC1 PALLD ARPC5L CLTC ENO2 NARS1 FLNC SFXN2 DSC1 KPNA4 PRRX2 TMEM109 ACTR2 U2AF2 VDAC1 HSPH1 RO60 CAPZA1 TIMP3 STRAP DNAH8 DDX24 RPS18 GSTO1 RANBP2 PURB MRTO4 MAGED1 ZNFX1 SLC39A7 APOH PSMD13 HDAC1 MRPS30 SNX9 SUN1 EIF4A2 SERPINC1 RAI14 KRT5 HSPD1 CSRP2 TUBG1 RTN4 KRT1 GSTM3 PSME1 EIF3L VPS51 HNRNPL NAALAD2 WDR1 CNOT12 PATL2 RBM20 CAPN1 CDC27 RPS23 STAU1 XPO1 CHD2 TRIM25 SIGLEC10 AHNAK2 ABI1 RPL34 SEC24B RPLP2 RPS11 SRRM1 HSPA8 CYFIP1 SERPINH1 HLA-F THBS4 ALDOA GSE1 WRNIP1 CPS1 G3BP2 ACTR3 EMP3 HNRNPK ATXN2 PSMA6 HNRNPA3 WARS1 AHCTF1 YWHAB LYST RPL31 RBL2 RPS3 GPI ADD3 DDB1 ABLIM1 DUSP1 NPTN ALDOC A2M AKAP12 RPS13 SULT1A1 DHX57 MYO3A EIF3I RPS12 HMOX1 KDM3B NAGK HSPA5 PRKACA RPL30 PABPN1 RBMS1 ANPEP UBE3B ATXN2L PIGW KIF1C RAN HSD17B4 TTN KPNA1 TMED9 RANGAP1 AMOTL2 P4HB MYCBP2 ITIH1 SIPA1L3 SMARCC2 LAMB2 ADARB1 F5 CD9 GPHN TOM1 TWF1 PAFAH1B2 ADD1 SUMO4 SNRPD1 GLS RAB32 SEPTIN5 NET1 FLOT1 GDI2 BNIP3 TUBGCP3 ETF1 APOA1 PES1 CASC3 RHOA ARPC5 PRPF8 STAT1 TUBGCP2 CENPV DHX15 FLOT2 USP48 ACOT7 SPTLC2 EIF4G2 KHDRBS3 PSMD14 AP3B1 CLINT1 GNL3 TJP1 TOP1 NIBAN2 DENND5B ZNF497 FAM114A1 EIF2B3 RTN3 ARPC3 CAV2 MBNL2 COL18A1 VPS26A AP2M1 RAE1 PDLIM4 SIPA1L1 MAP3K4 VKORC1 CYCS SRGAP3 PDIA6 PRKCSH SV2C FBXO41 AHSG CAPN2 SORBS2 HNRNPD SMARCA5 UBAP2L SEC31A FARSB KANK2 H2AC20 DDX18 GNL2 SUN2 SNRNP200 AARS1 LYAR ST13 HNRNPM NDUFA8 NPAS3 NCKAP1 RPL9 LSM14A SEPTIN11 TUBB4B CLU ATP6AP1 UTRN SNTB1 LTN1 SLC25A24 ATP6V0D1 NQO1 MYL9 UBE2M GAR1 MECP2 TKT DYNC1H1 EMD PARP10 NDFIP1 DST RFTN1 RAB10 TNC MAFF COPA KARS1 GNB1 PRPF19 RPL27 FAM222B PDS5B MAP1A SNTB2 PDCD6 LAMC2 PURA FMR1 RSL1D1 ATP1B1 PSAT1 MOGS TJP2 SNRPD2 BLVRB UROD SRPRB RPL18A COL5A1 RBM12B MYH9 TECR CALU CD151 TAGLN LASP1 RPS2 ILF2 SRSF7 DAGLA PSIP1 NEXN HEBP2 CYP20A1 BLMH PTPRG HNRNPH2 ARF4 MLEC XRCC6 EDC3 RPL15 NEDD8 HS3ST6 PIP RPS9 POSTN TOLLIP PAICS RPS6 MTCH2 SRRM2 CAT FUBP3 SMARCA4 C10orf67 ARL6IP5 GPX4 GNS ADCY1 SEPTIN10 HNRNPU RAB7A CRAT IDH1 LRPPRC MYO1B PSMB1 EEF1A1 PAWR FBL PKD2L2 FSCN1 MTA2 CTNNA1 KIF5B CNDP2 KPNB1 GLB1 PLRG1 LOXL2 TIMP1 GIGYF2 FHL1 RPS27A PHB1 MAP4K4 SEC24A BLTP3A ANXA5 PPP1CB SENP3 NIBAN1 ERGIC1 NSF CCT5 STX16 THBS1 XRCC5 EBLN2 LMNB2 ADAR RIPK1 LTF NOP58 SPAG5 PPP1CA YARS1 HK1 DLD PCDH18 CASP14 AKAP13 COPS5 RECK SYNE1 TMX4 ARHGAP39 COL9A1 ACO1 TACC2 MFAP2 INPP5K ZC3H4 PPME1 MYO1C RPL11 CYP1B1 ERCC6L2 IMMT TBK1 RCN3 BCLAF1 GAPDH PHB2 PML ARSB LMAN1 CCN1 CARM1 PITPNB FRMPD4 C5 SCYL2 RCSD1 DYNLL2 BTBD10 VPS45 NAV1 SEPTIN7 SELENBP1 RPS15 TUBB SNW1 DYNLT2 ATP5F1A CPZ CALML5 PDIA3 SACM1L SCAF1 PYGB COL6A1 POLR1G PLEK AHNAK TH USP10 HEXB AP1G1 FASN F12 SAR1A RPS15A BUD31 FRYL EHD3 KRT16 DCN TCIRG1 HNRNPUL2 GPC1 AKAP11 VTN OTUD4 NOP56 AFP RPS29 COL1A1 BCL11A CGNL1 NARS2 HNRNPA1 LRCH3 ARHGEF26 FLII ACTN1 NDUFS1 ERLIN2 TASOR2 RIF1 EMILIN1 MTDH MFF WDR48 COPB1 DMBT1 SS18 MACF1 SEC13 LIMCH1 VPS18 SERPINF1 MKRN1 CSPG4 ATP1A1 ACO2 SEC24D GFPT2 ITGA11 CNN3 ARPC1A PPP2CB RPL13 YWHAQ LAMA3 SF3B2 SRRT SMC1A PSMD6 ACAT1 EIF3A TDRD3 ARHGEF2 RBMX ASS1 WDR5 ZC3HAV1 SOWAHA GEMIN5 SEC23A EIF3E TAF11 DDX5 INF2 SPATS2L PARP1 SRCAP SNRPB TGFBI MYO1D GOLGA4 EFEMP2 WTAP DPF2 CKAP4 MAP1B CDH13 RBM4 G6PD DYRK1A GNE TCP1 HSPB1 RPL26 ADPRH CCDC73 FAM120A RBMXL3 PIK3C2B COL15A1 PRKDC VCP PSMD7 RHOG PRKAR1A RPL6 GALK1 COL1A2 CAND1 COL14A1 SPTBN1 RRP1B RHCE PABPC4 CEP170 HNRNPH3 GPBP1L1 TNS3 RPL19 DCLRE1C ITIH2 DDX21 EPB41L2 RBM5 PUS7 UQCRC1 LRRC59 TUFM FAF2 PRSS23 BOP1 SQSTM1 RPS16 WDR90 DNM1 CDC42BPB MYO1E BZW1 HNRNPR IDUA LMNA CLIC1 COMT CPNE1 EIF3K APBB2 GCLM DNM1L ENO3 MPZL1 LIN28A EPS8 TAGLN2 FTO ENGASE GFER TRA2B PPIB DES CORO1C RPN1 MRC2 TRPC6 HNRNPUL1 GRHPR UACA LAMP1 CSE1L YTHDC2 NANOS3 NEK7 NUP153 PUM1 SOD1 HLA-C BUB3 PSMB3 MAPKAPK2 SMCHD1 ASCC2 PAN3 LRRC47 KRT6B PARK7 SRSF9 SUMF2 GLUL TALDO1 SECISBP2 PSMC2 SERBP1 EIF6 TMEM69 TMEM143 BGN CBFA2T3 RPL10A ARID1A DHX30 NME7 TENT4A GIGYF1 F2 OTUD7A RPL29 CPQ BRAT1 FKBP9 RPL27A ACTG1 CHD4 ELP3 DYNC1I2 TPP1 API5 RBM39 TLN1 DCD ADCY5 CTTNBP2NL SMAD1 OBSCN CSDE1 MAML3 KRTCAP2 APOBEC3F DOCK3 FKBP1A KCTD20 FNDC3B DNAH1 RALY TSLIG3B UAP1 CFL2 SP7 FBN1 PPIE CHCHD3 TARS1 EIF4G1 RBM25 ATP5F1C CYB5R1 DNAJB11 ANXA6 CFL1 EZR HSPA4 RAB5C ZC3H7A GSN MYBBP1A CCN2 SRSF6 ILF3 RAB8B PRELP LDHB PTBP1 GNB2 CAPNS1 PUF60 COPB2 GSK3B GLUD1 SYNM GPX1 EML2 EHD4 UGDH RAC1 ADK HNRNPC EPHB4 SGPL1 HTRA1 PZP AHCY RAP1A COL5A2 RPL24 RPS10 POLR1A EIF4A3 DDR2 GREM1 SF3A1 GPRIN2 ALDH3A1 AKR1A1 DDX39A
Column: jci-134-165140-s272.xlsx-Fig_7A-P8-antiATR-IP3-Gene_Symbol

Genes (5): USP10 USP5 MKRN1 TRIM56 TRIM25
Column: jci-134-165140-s272.xlsx-Fig_12B-Unnamed_1

Paper: PMC10940101 (part 3 of 3)
